Gene lists read by software from the paper's tables and supplementary files (Rummagene). Names were converted to human gene symbols, whatever the organism studied; row order is not kept.

Genes (12): B3GAT1, CD14, CD19, CD27, CD28, CD4, CD69, CD8A, IL7R, KLRC2, NCAM1, PTPRC
Column: sciadv.adi9379_sm.pdf-20-Antigen

Genes (6): CD14, CD19, CD4, CD40LG, CD69, CD8A
Column: sciadv.adi9379_sm.pdf-21-Antigen

Paper: PMC10881041
